Paper: PMC11076856
Gene lists read by software from the paper's tables and supplementary files (Rummagene). Names were converted to human gene symbols, whatever the organism studied; row order is not kept.

Column: Data_Sheet_1.docx-0-Gene
Genes (7): FFAR1 FFAR2 FFAR3 GAPDH HCAR2 OR51E1 OR51E2
